Paper: PMC11676981
Source: Rummagene, which extracts columns of genes from supplementary tables. Genes are given as human symbols even where the study used another organism, and not in the table's order.

Column: ijms-25-13533.nxml-Table_3-Preferred_Name
Genes (12): UTP15, UTP25, NOB1, UTP20, EXOSC3, MDN1, PES1, UTP3, RRP36, HEATR1, RPL3, PDCD11

Column: ijms-25-13533.nxml-Table_4-Preferred_Name
Genes (10): ITGB2, MTOR, PTEN, RAF1, ITGB1, CD24, TGFB1, IKBKG, ANXA5, NOTCH4
